Paper: PMC11016875
Gene lists read by software from the paper's tables and supplementary files (Rummagene). Names were converted to human gene symbols, whatever the organism studied; row order is not kept.

Column: BCN-14-713.nxml-Table_1-Place
Genes (7): C3, C4A, CD1A, CD4, F3, SLC10A4, SLC25A5
